Paper: PMC12821246
Source: Rummagene, which extracts columns of genes from supplementary tables. Genes are given as human symbols even where the study used another organism, and not in the table's order.

Column: 12885_2025_Article_15455.nxml-Table_2-Hugo_Symbol
Genes (10): ERBB2, PIK3CA, KIT, EGFR, CDKN2A, MDM2, AKT1, FGFR3, STK11, CDK12

Column: 12885_2025_15455_MOESM2_ESM.xlsx-kegg-PNS
Genes (408): ZNF710, B4GALT2, PHLDB2, VPS51, RTTN, XRN1, ZNF215, BEGAIN, GRIA3, NUCB2, ORC1, COL6A5, MYCBP2, L1CAM, APCS, TRIM4, KIF24, A2ML1, PSMA3, CAND1, OCSTAMP, PLCD3, SPEG, SGO2, PKMYT1, MTNR1B, CRHR1, ADCY6, SLC25A12, DCHS1, CC2D2A, TATDN3, FAM91A1, OR2T6, OR4C3, TIMM21, BRD7, DLG5, CALCRL, M1AP, LMLN, EHMT2, RP1, ITSN2, ARHGEF2, BPIFA3, LRP10, TP53, KHK, INKA1, RNF166, GPR108, TYK2, DVL2, ALDH1L1, NTM, LUZP1, NECTIN4, ATAD2B, UBAP2, TESK1, SV2C, CEACAM6, UBE2V1, NLRC5, MROH8, FOXK2, CCL11, ARHGAP4, TPTE, CCDC15, TRIM32, RBM26, RGS11, AFF1, ISL1, TTC28, TBC1D15, EP400, USP54, USP34, KIF17, FCGBP, SMU1, PLD1, PCM1, SLC38A2, AASS, ZFR2, CCDC8, MRPS18B, YEATS2, NASP, FAM135B, TOP1MT, DNAH9, ASIC4, GREB1L, CAND2, MORN3, NCKAP5, GRIN2C, KRT32, GNMT, CCDC88B, SLC25A32, PKD1, MCM9, RCCD1, UBA3, TRIM13, FOXM1, SYT8, TRMT44, UTS2R, EPX, CD14, APOB, GON4L, CHEK2, MESP2, RPL6, RECQL5, ACSS1, CYB5R2, VPS13A, FLII, RTKN2, AK9, NEURL1, CUZD1, HNRNPCL2, SLC14A1, SPTA1, FIGN, CCDC144A, SPDL1, PDGFC, NUDC, NFKBIA, PRDM16, HEPHL1, MYH4, ZYG11A, ARID1B, TRPC3, NR6A1, RC3H1, TEK, DYSF, GPR139, PAK3, GAK, C4orf17, DUSP5, CYP11B2, WDR33, CACNA1F, IL27RA, PLEKHM2, TTC6, PCDH17, ZNF385B, MYH6, PPP1R13L, PSMC4, CNTNAP2, ARHGAP40, OBSCN, EID2, KCND2, KEL, CD248, ZNF365, OR2T8, MINK1, U2SURP, METTL17, NUP153, CHD1, ZNF658, SAMD9L, HELZ, DGCR8, CMKLR1, PLBD1, UCMA, ATF2, NAMPT, VWA2, RB1, LRRK2, TAS2R46, OPTN, FZD2, NKD2, CCDC138, SULT2B1, RTN4RL1, IRS2, SPATA31F1, SIGLEC1, SLC4A10, ERCC3, ROPN1B, C4orf54, TJP3, CPSF3, MB21D2, EVPL, IRX1, ADRM1, SHROOM4, LBX1, ZIC3, UNC13B, PSAP, FRAS1, BAZ2A, CACNA1H, FRAT1, BRPF3, NOTCH1, FBXO16, FOXJ1, SLC2A2, TMEM223, ASB4, DUSP29, ZFP64, FMN1, ARSD, ZSCAN29, UGT2A2, AP3M1, SMNDC1, BTBD18, PUS10, SLC9A9, SYNE1, EPHB1, GRIPAP1, BMPR1B, P4HA2, PCNX3, WNT9A, LAMC1, ARAP3, PIEZO1, WDR64, IL17A, PRKCB, MYH11, CSPP1, MNDA, SALL3, NOX1, SLC12A7, ATP1B4, RAB11FIP2, GJA8, AKAP12, PDZD7, ST3GAL6, PKHD1, ATR, MICAL2, TNK2, PI4KA, STAP1, PIK3CA, WWP2, IMP4, OR4K5, TTN, USP9X, ADD2, ZNF492, RHPN2, ZNF425, GPR25, ICOS, ITPR2, TMEM132C, NBEA, CFAP54, TMEFF1, NOG, ITPR3, FOXD4L1, DOK6, TSNAX, PANX3, ANKRD20A1, IWS1, IGFBP2, KIF27, LGI1, FMNL2, IQGAP1, SKI, ARHGAP27, CCDC28B, HHIP, RPS6KA3, COQ6, ZNF804A, MTSS2, KMT2C, ALS2, PER3, NKX2-1, PEG3, SS18, IL7R, FGFR1, RBP3, UCKL1, ZBED2, BPIFB2, SEMA4D, RP1L1, RAD52, NRBP1, HPS4, HEG1, PNPLA6, ABHD11, MEI1, HIF1A, CHTF18, HELZ2, FUZ, ITGB2, OR1E2, RARS2, SOX1, LAMC3, CACNA1C, PAK2, PEX13, PRR23B, CUL1, PDE3A, TET2, LAMA3, CDK19, PDCD11, PCF11, NRXN1, TPD52L3, SKIC2, POU2F1, UMODL1, RNF2, NADK, HTT, CYP2D6, COL14A1, ADAMTS12, CDK4, MARCHF10, FASTKD5, RPH3AL, GLYR1, TTC32, ZNF429, DNHD1, ZFAND5, EXOC4, USP17L10, GABRA4, EPPK1, MMP16, ADAMTS10, IQCE, ANKRD26, DENND5B, CALHM1, CDH19, CLK1, PRG4, DNAAF2, ADGRB1, ECHDC3, KNDC1, PLXNA4, SOCS7, RPL23, KRTAP3-3, TRPM8, PATL1, JAG1, FAT1, FNDC1, SPATA31E1, PHYH, PCNX2, EPS8, LMOD3, CDYL, UBR5, GASK1A, TCP11, CFAP61, NRG2, SERTAD1, OR52N4

Column: 12885_2025_15455_MOESM2_ESM.xlsx-kegg-without_PNS
Genes (798): RIF1, WFDC9, SLC9B1, NOS1, CDKN2A, VIP, NLRP13, ZAN, ZKSCAN5, LAMB4, FAP, ARAP3, PAK1, DSCAM, ITPRID1, UGGT2, IGFN1, ESYT2, CLEC12A, N4BP1, SYT16, FZD1, OGT, FAR2, UMOD, CT45A1, NRN1, ZDHHC17, ZDBF2, SLC35G3, TEKTL1, ZBTB47, EDEM1, ASIC3, USP15, SUN1, LMTK3, LDLRAD4, KCNN2, MAPK8IP1, SCRIB, EXT1, RUSC1, RSPH10B2, OR10A5, CHST1, MRPL30, WIZ, STK32B, CCDC69, TAAR8, ETNK1, ITGB7, TTC28, PLEKHG4B, TBC1D3, RXRG, MRPL39, FOXK1, EXOC6, OR2T8, EDC4, CHCHD5, PCLO, ZNF211, USP29, SLC8A3, RNPEP, SLC4A8, IQCN, MRGPRF, DSC3, FBN3, SOCS6, NPHS1, CLCNKA, ACAN, CLSTN2, ADAMTS10, BRD9, PKD1L3, ARHGEF5, UQCRH, SORCS1, KATNAL2, MET, KANSL1L, ARPC1A, SVEP1, BRCC3, MKI67, MID2, ADAM17, PRRC2A, FCGR2A, ACTMAP, MYO18A, ATM, DHCR24, PGAM4, TMEM130, AHCTF1, SFTPB, MUC12, MUC5B, ZKSCAN4, TMEM121, MEFV, DNAH7, DVL3, REG3G, TUBA1B, ALDH3B1, CD1C, ZEB2, ADAM18, CSPG4, SETX, TOX2, MTFMT, TP53, APAF1, C1orf167, ZNF292, RILPL1, PCDHB5, IRS1, BEND4, PREX1, IGF1R, GIMAP8, STIL, PPP1R14C, GPX4, MUC3A, PWWP3A, SERPINE2, FGFR3, FCSK, AGBL1, USH2A, TMEM156, NUTM2F, CYP2D7, SLC27A2, XPO1, TXN2, LRRC37A, MATN4, SIK2, ZIC2, SOWAHB, HEXIM1, KANK1, GGTLC2, ZNF646, TAF1C, TRMT11, CHGB, ZNF559-ZNF177, BEST2, HECTD1, BCL6, CHCHD6, PAEP, AMPD2, FAM170A, FSIP2, ZNFX1, NCOR2, OR13A1, HCK, KNDC1, NFKBIA, CTNNA2, GALNT5, CASP10, CPNE2, B4GALNT1, AIMP2, CHST5, HNRNPH1, HGD, ADGRL3, PPP4R4, AGBL3, RTEL1, LCT, ZNF341, GRM5, PHTF1, SLC22A8, SUSD5, PRR12, DGKZ, CHTF18, ZNF446, HERC1, EMC10, LRTM2, FSHB, ITPKB, UBE2G2, PELP1, USP6NL, C4orf17, ALMS1, U2AF1, ARX, DDHD2, CSRP3, B3GLCT, TMC2, GABBR2, EGFR, PCDHGB4, C1QTNF4, ALK, ELSPBP1, GCAT, OR52E1, ARMCX4, COL6A6, TAPT1, PDZD2, GUCY2D, MUC19, SEMA4B, KIFAP3, PARD3, FIG4, MTERF1, ZNF792, VARS2, SLIT3, RHBG, NSUN2, LEFTY2, TEX11, MYH6, TRIM67, COL14A1, MYBBP1A, TBX18, AFAP1, OR10K1, SLC6A19, CSNK2A1, DPP6, PRR36, SBNO2, RASL10B, HMCN1, SOX14, COG1, OR51G1, AKAP3, ZNF343, ABHD14A, RAMP2, RRP7A, OR56A1, CREBBP, LRRK2, GAP43, IFNE, SNUPN, PTK2B, PTPN6, GYPC, PBRM1, PIDD1, FLRT2, SIGLEC14, EPHX4, NLRP7, PHYHIP, RO60, LRIG1, HEG1, MICAL3, RFC5, SPTA1, MYORG, STARD8, CPS1, BBOX1, RFPL4AL1, CEP290, MCM4, PCDHB7, SIX1, MYO18B, NRCAM, VEGFC, NIBAN2, KLHL33, CFAP91, SYT10, ISCU, LARP1, RNF213, ITPRID2, FGF18, CELA3A, ARID2, SLC36A3, OSMR, CEACAM20, TECTA, RBL1, RGS18, KRTAP3-3, YEATS2, COL12A1, LAMA1, TMEM131, SMCO2, C15orf62, SGSM3, PCNX1, LMNA, KRABD3, SLC2A6, TCF23, SEZ6L, MYO5C, GALNT7, TMC7, CHD5, PATL2, AK9, CACNG5, GNAT3, EFCAB8, CYP4F22, NYAP2, PLCH2, HYDIN, UNC5C, RBMX, CACNA1C, NBPF10, TASOR, CHD8, RNPS1, FLG2, RTN3, PLD4, PMFBP1, MANEAL, ZBTB41, DNAH9, IFNAR1, PEBP4, FBLN7, ARID1A, MEGF8, ARK2C, CLXN, NASP, EIF3B, ABCB1, VPS51, CILP2, BEND5, PACRG, CHEK2, KMT2C, ZFYVE26, CTSL, KIT, MORC1, FANCI, PRAMEF1, SEPTIN9, DMRTA2, DIPK1A, FFAR3, FAM47A, TEX15, DSG2, PRR23C, GUCY2C, PCDHA2, KIAA1755, LRRN4, SERPINF2, KMT2A, KIR3DL1, S100A7A, METAP1, CORO2A, CHAF1A, ZC3HAV1L, DCAF13, CDKL5, TLR5, FCGBP, WFIKKN1, PALM2AKAP2, SRBD1, ZNG1A, HCAR2, MED27, SMPD4, CRHR2, CCDC13, TBCK, USH1C, SLC51A, HEPHL1, SMURF2, XKR8, P2RX3, ASPDH, ISY1-RAB43, OTOP3, PCBP1, VSTM1, ZNF692, MAMDC2, DTX4, ABCC8, RNF180, KLF12, RRBP1, SOX6, ADGRL2, NHS, TGM2, TULP4, SPECC1L, RTN4RL2, CYBA, HLA-A, GOLGA8K, MIA3, STX5, RBM24, PDE4C, GTF2B, TDRD6, SCIN, SEC16A, PRPF38B, KRT10, COL5A1, PPP4R3B, ZKSCAN3, SYTL1, ACSM2B, ZNF471, MMP24, NT5DC3, PTPRE, CROCC, CFAP46, DIXDC1, DDX11, FAM110B, SLC7A9, PDSS1, SLC30A9, MYH11, MXRA5, ADGRG4, PCDH15, OR2AK2, GTF3C1, RASGEF1A, GABPB1, PKHD1, PTPRA, FTSJ3, SYNE1, NEFM, TRPM6, RXRA, GABRA3, NBEAL2, PCNX2, PI4KB, ADCY8, TACSTD2, STXBP5, E2F8, KRT31, SPN, CSMD2, FBLN5, TOP2A, TUBA8, NFXL1, GIT1, TEP1, TFAP4, ROCK2, ZNF106, SLC9A9, SIPA1L2, NLRP2, ZNF843, PCDHGB2, CCSER1, MRPL44, ARHGAP21, PAN2, BAHCC1, KLHL27, CPA1, BAP1, SRCIN1, LRP1B, TOE1, SIGLEC1, CPLANE1, NFATC2, MYO7A, PARP8, DNAJC22, USP32, TMEM11, RXFP3, DMP1, CDH6, MSANTD1, MED12L, AHR, CEP192, LTF, REV1, LTB4R2, ISL1, AIDA, RELA, GUCA1C, IFRD1, DARS2, AKR1C4, AP3B2, PARP15, PPRC1, RSPH10B, NPL, GBA2, MED24, TTN, WRNIP1, GSE1, SLC25A12, RHPN2, OR10H1, NRN1L, OR52E8, USP13, PRMT9, DRC2, STRADA, ZNF609, WDR88, H2AC7, PKD1, ZMAT1, ZNF302, ACO2, CYP2F1, LRFN1, USP17L4, EIF5B, FAM86B2, ANKHD1, CBL, MGA, UGGT1, RAPGEF4, FBXL6, ITGA5, COP1, TMEM91, MEGF11, ADGRV1, SNRPB, ADCY10, DNAH11, PIK3R5, KRT19, KMT2D, ZFHX3, MYO7B, HSF1, FMNL3, COX8C, ABCB7, RNF135, SLC60A2, CNOT6L, PPFIA4, OR6K6, TBC1D14, COL21A1, HFM1, TTYH3, PRRC2C, PI4KA, IL34, BIN2, SLC38A5, TGIF2LX, ASAP2, RBP1, GCG, CDHR1, MYH9, APCDD1, ZNF831, EDN3, TIE1, TRAPPC10, MAD2L1, PSG3, ATP8A2, FCRL5, CDK9, KIAA0319, EIF3F, KAT8, PDE4A, STK40, MROH7, THSD1, ATP2B1, GPAT2, LRTM3, SLK, DUS3L, NLGN2, MLXIPL, TRIM42, TENM3, PTPRQ, RNF43, ATPAF1, ZBP1, LRRIQ3, LAMC1, UCN3, ATAD3A, STYK1, GATA3, LYST, STK38L, PATZ1, ACIN1, IL6R, POLE, BRPF3, FEM1B, MYO9A, RPAP3, RAB1B, AMDHD1, CEP63, GBP4, CD300C, ITIH3, PLXNA2, ANK1, CAPN9, MIER1, ATAD3C, ALDH1L2, EFR3B, CFAP47, CIB2, SERPIND1, OR4C15, CRAT, KIF26B, GRIP2, PPP4C, PEX19, COL6A3, SAXO5, CRTC3, PTCRA, NQO2, SOX10, RAB37, BCOR, ABHD6, PIGG, UBAP2L, DSPP, UTP20, HECW1, CTSH, CNTRL, CLCN1, JPT1, GOLGA8J, ROS1, PDE8B, SULT1A2, MOV10, CCR1, IMPG1, KRT7, AWAT2, SPACDR, RFPL2, ESPL1, DNAJC2, ZBTB37, KRT81, GP5, CTNND2, KCTD2, CFAP61, BGN, PYCR2, USP10, HNRNPLL, OR51E2, ATG7, OR5AU1, EBF4, TDRD15, HCAR1, BCHE, TNKS2, ARMC5, IGSF11, ZNF337, CACNA1F, BLTP2, KIR2DS4, ARHGEF17, ADAMTSL1, ADAMTS8, ATG9A, BECN2, FAM153A, MBLAC1, SETD2, ANO6, ST3GAL2, MTERF2, MTUS2, OR4S1, GYS2, SLC25A13, KIAA2013, PLCE1, C1R, ARID4A, SUGP1, HTR6, UNC79, DTHD1, NRXN1, FADS2, DSTYK, EPHA5, POTEH, AHCYL2, EIF2AK4, NPLOC4, CDCA2, H2AC21, FBN1, DGKQ, SLC44A1, TRAPPC8, AXDND1, STARD9, UPRT, UNC13A, AACS, VGLL1, YJU2, PTPRZ1, OR4K14, SORBS2, TEX44, GREB1, HELZ2, TRIM68, PHKG1, PRDM4, TMEM202, INO80D, ST8SIA4, CCDC166, ATF4, TNRC6B, RAB3D, HIVEP2
